Paper: PMC5137429
Gene lists read by software from the paper's tables and supplementary files (Rummagene). Names were converted to human gene symbols, whatever the organism studied; row order is not kept.

Column: supp_gkw739_nar-00586-met-k-2016-File008.xlsx-TableS12-Unnamed_5
Caption: SUPPLEMENTARY DATA
Genes (209): AACS, ABCB8, ABLIM3, ADAMTSL4, ADCY6, ADCY9, AGAP3, AKTIP, ANKRD12, AP1G2, ARAP1, ARMCX5, ASMTL, ATAD5, ATF7, ATF7IP2, ATP6V0A1, ATP8B3, ATXN7L3, BAHCC1, BCAR1, BICRA, BLTP2, BRD1, BRF2, C19orf47, C1QTNF5, CAPN12, CARD8, CCAR2, CCDC88A, CCN1, CCNJ, CCNL2, CDAN1, CDKN2B, CEACAM19, CELF6, CENATAC, CEP15, CEP295, CFLAR, CHAF1A, CHERP, CHKA, CLUH, CLUL1, CRLF3, CYB561, CYP2D6, DAAM2, DALRD3, DAZAP1, DBN1, DCUN1D5, DENND2B, DGCR8, DTX2, EDC4, EDRF1, EFCAB7, ERMARD, ESAM, FASTK, FBRSL1, FBXL18, FMNL1, FOXD1, GFER, GLYR1, GOLGA8N, GTF3C1, GTPBP1, HIP1R, HOXA6, HYI, IFFO1, IL18BP, INTS1, IQCC, ITGB2, KAT8, KCTD13, KLC2, LAT, LENG8, LRRC37A2, MACROH2A1, MAFG, MAPKBP1, MCM3AP, MED13, MED25, MICALL2, MON2, MRC2, MROH6, MSANTD2, MSH5, MTA1, MTMR9, MYO7B, NAGLU, NAPRT, NBPF9, NCAPD3, NCAPH2, NEK3, NFAT5, NOD1, NPFF, NPIPB11, PACS2, PARP6, PAXBP1, PCSK7, PDLIM7, PEX26, PIEZO1, PIP4P1, PITPNM2, PLEKHM2, PNKP, PNPO, POFUT2, PSMD6, PYGO2, RAB33B, RABL6, RBM5, RBM6, RCC2, RCCD1, RNF213, RNF26, RNF31, RNF40, RRP9, RSKR, RUFY1, RUSC1, SAPCD1, SARDH, SCAMP1, SELENOO, SENP3, SERINC1, SETDB1, SH3PXD2A, SHPRH, SIDT2, SIRT7, SLC16A4, SLC25A10, SLC25A22, SLC25A29, SLC4A2, SLX4, SMARCD3, SPAG5, SPDYE1, SPEG, SPG7, SPHK2, SPRY4, SRCAP, SRGAP1, SRSF11, SSH1, ST3GAL3, STRIP1, SUN2, TAF10, TAF1D, TAP1, TCIRG1, TEAD1, TENM3, THADA, TICAM1, TMEM108, TMEM44, TMEM63A, TNRC6A, TOM1L2, TOP1, TRPV1, TTC23, TTC7A, TTN, TUBGCP6, UBE2I, UBN1, ULK1, UTRN, VASH1, VPS33B, WDR62, XRCC3, ZBTB46, ZGRF1, ZNF461, ZNF598, ZNF75A, ZNF778, ZNF814, ZNF83, ZNF880, ZSWIM8

Column: supp_gkw739_nar-00586-met-k-2016-File008.xlsx-TableS12-Unnamed_6
Caption: SUPPLEMENTARY DATA
Genes (212): AACS, ABCB8, ABLIM3, ADAMTSL4, ADCY6, ADCY9, AGAP3, AKTIP, ANKRD12, AP1G2, ARAP1, ARHGAP11B, ARMCX5, ASMTL, ATAD5, ATF7, ATF7IP2, ATP6V0A1, ATP8B3, ATXN7L3, BAHCC1, BCAR1, BICRA, BLTP2, BRD1, BRF2, C19orf47, C1QTNF5, CAPN12, CARD8, CCAR2, CCDC88A, CCN1, CCNJ, CCNL2, CDAN1, CDKN2B, CEACAM19, CELF6, CENATAC, CEP15, CEP295, CFLAR, CHAF1A, CHERP, CHKA, CLUH, CLUL1, CRLF3, CYB561, CYP2D6, CYP2D7, DAAM2, DALRD3, DAZAP1, DBN1, DCUN1D5, DENND2B, DGCR8, DTX2, EDC4, EDRF1, EFCAB7, ERMARD, ESAM, FASTK, FBRSL1, FBXL18, FMNL1, FOXD1, GFER, GLYR1, GOLGA8N, GTF3C1, GTPBP1, HIP1R, HOXA6, HYI, IFFO1, IL18BP, INTS1, IQCC, ITGB2, KAT8, KCTD13, KLC2, LAT, LCOR, LENG8, LRRC37A2, MACROH2A1, MAFG, MAPKBP1, MCM3AP, MED13, MED25, MICALL2, MON2, MRC2, MROH6, MSANTD2, MSH5, MTA1, MTMR9, MYO7B, NAGLU, NAPRT, NBPF9, NCAPD3, NCAPH2, NEK3, NFAT5, NOD1, NPFF, NPIPB11, PACS2, PARP6, PAXBP1, PCSK7, PDLIM7, PEX26, PIEZO1, PIP4P1, PITPNM2, PLEKHM2, PNKP, PNPO, POFUT2, PSMD6, PYGO2, RAB33B, RABL6, RBM5, RBM6, RCC2, RCCD1, RNF213, RNF26, RNF31, RNF40, RRP9, RSKR, RUFY1, RUSC1, SAPCD1, SARDH, SCAMP1, SELENOO, SENP3, SERINC1, SETDB1, SH3PXD2A, SHPRH, SIDT2, SIRT7, SLC16A4, SLC25A10, SLC25A22, SLC25A29, SLC4A2, SLX4, SMARCD3, SPAG5, SPDYE1, SPEG, SPG7, SPHK2, SPRY4, SRCAP, SRGAP1, SRSF11, SSH1, ST3GAL3, STRIP1, SUN2, TAF10, TAF1D, TAP1, TCIRG1, TEAD1, TENM3, THADA, TICAM1, TMEM108, TMEM44, TMEM63A, TNRC6A, TOM1L2, TOP1, TRPV1, TTC23, TTC7A, TTN, TUBGCP6, UBE2I, UBN1, ULK1, UTRN, VASH1, VPS33B, WDR62, XRCC3, ZBTB46, ZGRF1, ZNF461, ZNF598, ZNF75A, ZNF778, ZNF814, ZNF83, ZNF880, ZSWIM8

Column: supp_gkw739_nar-00586-met-k-2016-File008.xlsx-TableS13-Unnamed_5
Caption: SUPPLEMENTARY DATA
Genes (352): A1BG, AASDHPPT, ACOX3, ACTA2, ACTR8, AGAP5, AGO1, AGO3, AHRR, AKAP13, AKAP8, ANAPC11, ANKRD12, ANKRD40, AP2B1, APOM, ARAP1, ARHGAP22, ARHGAP24, ARHGDIA, ARIH1, ARIH2, ARMC5, ARSD, ASF1B, ASH2L, ATAD5, ATF7IP2, ATG101, ATL3, ATP11B, ATP2B1, ATP5MG, ATP8B1, ATP9B, ATXN10, ATXN7L3B, BCAS3, BIRC6, BLID, BOLA2, BRD3, BRF2, BRWD1, BTG1, C12orf57, C14orf93, C17orf75, C19orf53, CABLES1, CACNB2, CALR, CARD8, CARHSP1, CCDC102B, CCDC28B, CCNB2, CCSAP, CCT8, CDAN1, CDH13, CDH8, CEACAM19, CEBPZ, CEBPZOS, CELF2, CERS2, CGGBP1, CHAF1A, CHD2, CHD4, CHERP, CHMP1B, CHMP2A, CIBAR1, CLEC2D, CLSPN, CNBP, COA6, CORO7, CRIP2, CSNK1A1, CTBP1, CTIF, CTTN, CYB561, CYB5R3, CYGB, DDIT4, DDX18, DFFA, DHRS4L2, DLG5, DNM1L, DNM3, DOCK6, DTX2, DUSP5, EAPP, EIF2AK3, EMP2, EOLA1, ERO1A, FAM111B, FAM149B1, FAM162A, FAM177A1, FAP, FBLN7, FBXO30, FBXO46, FBXO5, FERMT3, FKBP1A, FKBP4, FLG, FOSL2, FOXN3, FOXP1, FRMD8, GAB2, GAREM1, GARIN1A, GINS4, GLCE, GLIS3, GLRX2, GLRX5, GNAL, GOLGA8N, GOSR2, GPRASP1, GPRASP3, GRAMD2B, H4C15, HAPSTR1, HAUS2, HHIP, HIF1A, HMCES, HMGCS1, HS3ST5, HSD17B12, IER3, IL6ST, IMP3, ING4, INPP5B, INTS6, ISY1, ITFG2, ITPRIPL2, KANSL1L, KBTBD3, KIAA1755, KIF13B, KIRREL3, KMT2E, KPNA6, KSR1, LAMTOR5, LENG8, LRP8, LRRC37A2, LSM1, LUC7L3, MAP3K2, MAPK6, MAPK8, MAPKBP1, MARCHF1, MAST3, MBNL1, MED21, MIB2, MICA, MIF, MKLN1, MPRIP, MRPL4, MSC, MTRFR, MUC20, MYL12A, MYL12B, MYO7B, NAA15, NARS1, NARS2, NBR1, NCAPD3, NDUFB10, NDUFS7, NDUFV2, NEDD4L, NEGR1, NOB1, NPTN, NQO1, NR4A1, NR6A1, NRIP1, NUDT3, NXN, ORAI3, ORMDL1, OTUD6B, P4HB, PA2G4, PAQR5, PAX8, PCBP3, PHB1, PHF21A, PHLDA3, PITPNA, PKIA, PLA2G4B, PLCG1, PLEKHA3, PLK1, PMM2, PNPO, POLR2G, PPFIA1, PPP6R1, PRC1, PRELID3A, PRMT2IP, PRMT5, PRRX1, PRSS23, PSD4, PSMA3, PSMD5, PTP4A2, PTPRG, PVR, PWWP3A, RAB11B, RAB2A, RAB33B, RAD23A, RBM23, RBM4, RBM6, RCCD1, RNASEK, RO60, RPE, RPL23A, RPL41, RPS10-NUDT3, RPS2, RPS6, RRM2, RSKR, RSRC1, SAP30L, SARDH, SARM1, SBF2, SH3PXD2A, SIVA1, SLC12A2, SLC16A1, SLC16A4, SLC35D4, SLC35E1, SLC7A11, SLC8A1, SMC5, SMIM14, SMYD2, SNAPC1, SOD1, SPAG5, SPRYD3, SPTY2D1, SRD5A3, SRPK2, STARD9, STX5, SUPT6H, SUSD1, SYNM, TARDBP, TATDN2, TBX2, TEFM, THAP7, THY1, TIPE1, TLCD2, TMED2, TMED7, TMEM106A, TMEM108, TMEM144, TMEM263, TMEM87A, TMF1, TMLHE, TPT1, TRIM28, TRPT1, TRPV1, TTC39C, TTN, TUFM, TWIST1, TXLNA, UBA3, UBB, UBFD1, UGDH, USP16, USP22, USP31, UTP6, VCAN, VKORC1, VMA12, VPS26C, VPS37C, WARS1, WDR62, YTHDF3, ZBED5, ZBTB20, ZC3H10, ZCCHC14, ZCCHC24, ZEB2, ZFHX3, ZKSCAN8, ZNF207, ZNF284, ZNF433, ZNF436, ZNF471, ZNF512, ZNF561, ZNF562, ZNF664, ZNF706, ZNF778, ZNF8, ZNF841, ZSCAN2, ZSWIM4, ZYX

Column: supp_gkw739_nar-00586-met-k-2016-File008.xlsx-TableS13-Unnamed_6
Caption: SUPPLEMENTARY DATA
Genes (351): A1BG, AASDHPPT, ACOX3, ACTA2, ACTR8, AGAP5, AGO1, AGO3, AHRR, AKAP13, AKAP8, ANAPC11, ANKRD12, ANKRD40, AP2B1, APOM, ARAP1, ARHGAP11B, ARHGAP22, ARHGAP24, ARHGDIA, ARIH1, ARIH2, ARMC5, ARSD, ASF1B, ASH2L, ATAD5, ATF7IP2, ATG101, ATL3, ATP11B, ATP2B1, ATP5MG, ATP8B1, ATP9B, ATXN10, ATXN7L3B, BCAS3, BIRC6, BLID, BOLA2, BRD3, BRF2, BRWD1, BTG1, C12orf57, C14orf93, C17orf75, C19orf53, CABLES1, CACNB2, CALR, CARD8, CARHSP1, CCDC102B, CCDC28B, CCNB2, CCSAP, CCT8, CDAN1, CDH13, CDH8, CEACAM19, CEBPZ, CEBPZOS, CELF2, CERS2, CGGBP1, CHAF1A, CHD2, CHD4, CHERP, CHMP1B, CHMP2A, CIBAR1, CLEC2D, CLSPN, CNBP, COA6, CORO7, CRIP2, CSNK1A1, CTBP1, CTIF, CTTN, CYB561, CYB5R3, CYGB, DDIT4, DDX18, DFFA, DHRS4L2, DLG5, DNM1L, DNM3, DOCK6, DTX2, DUSP5, EAPP, EIF2AK3, EMP2, EOLA1, ERO1A, FAM111B, FAM149B1, FAM162A, FAM177A1, FAP, FBLN7, FBXO30, FBXO46, FBXO5, FERMT3, FKBP1A, FKBP4, FLG, FOSL2, FOXN3, FOXP1, FRMD8, GAB2, GAREM1, GARIN1A, GINS4, GLCE, GLIS3, GLRX2, GLRX5, GNAL, GOLGA8N, GOSR2, GPRASP1, GPRASP3, GRAMD2B, H4C15, HAPSTR1, HAUS2, HHIP, HIF1A, HMCES, HMGCS1, HS3ST5, HSD17B12, IER3, IL6ST, IMP3, ING4, INPP5B, INTS6, ISY1, ITFG2, ITPRIPL2, KANSL1L, KBTBD3, KIAA1755, KIF13B, KIRREL3, KMT2E, KPNA6, KSR1, LAMTOR5, LENG8, LRP8, LRRC37A2, LSM1, LUC7L3, MAP3K2, MAPK6, MAPK8, MAPKBP1, MAST3, MBNL1, MED21, MIB2, MICA, MIF, MKLN1, MPRIP, MRPL4, MSC, MTRFR, MUC20, MYL12A, MYL12B, MYO7B, NAA15, NARS1, NARS2, NBR1, NCAPD3, NDUFB10, NDUFS7, NDUFV2, NEDD4L, NEGR1, NOB1, NPTN, NQO1, NR4A1, NR6A1, NRIP1, NUDT3, NXN, ORAI3, ORMDL1, OTUD6B, P4HB, PA2G4, PAQR5, PAX8, PCBP3, PHB1, PHF21A, PHLDA3, PITPNA, PKIA, PLA2G4B, PLCG1, PLEKHA3, PLK1, PMM2, PNPO, POLR2G, PPFIA1, PPP6R1, PRC1, PRELID3A, PRMT2IP, PRMT5, PRRX1, PRSS23, PSD4, PSMA3, PSMD5, PTP4A2, PTPRG, PVR, RAB11B, RAB2A, RAB33B, RAD23A, RBM23, RBM4, RBM6, RCCD1, RNASEK, RO60, RPE, RPL23A, RPL41, RPS10-NUDT3, RPS2, RPS6, RRM2, RSKR, RSRC1, SAP30L, SARDH, SARM1, SBF2, SH3PXD2A, SIVA1, SLC12A2, SLC16A1, SLC16A4, SLC35D4, SLC35E1, SLC7A11, SLC8A1, SMC5, SMIM14, SMYD2, SNAPC1, SOD1, SPAG5, SPRYD3, SPTY2D1, SRD5A3, SRPK2, STARD9, STX5, SUPT6H, SUSD1, SYNM, TARDBP, TATDN2, TBX2, TEFM, THAP7, THY1, TIPE1, TLCD2, TMED2, TMED7, TMEM106A, TMEM108, TMEM144, TMEM263, TMEM87A, TMF1, TMLHE, TPT1, TRIM28, TRPT1, TRPV1, TTC39C, TTN, TUFM, TWIST1, TXLNA, UBA3, UBB, UBFD1, UGDH, USP16, USP22, USP31, UTP6, VCAN, VKORC1, VMA12, VPS26C, VPS37C, WARS1, WDR62, YTHDF3, ZBED5, ZBTB20, ZC3H10, ZCCHC14, ZCCHC24, ZEB2, ZFHX3, ZKSCAN8, ZNF207, ZNF284, ZNF433, ZNF436, ZNF471, ZNF512, ZNF561, ZNF562, ZNF664, ZNF706, ZNF778, ZNF8, ZNF841, ZSCAN2, ZSWIM4, ZYX

Column: supp_gkw739_nar-00586-met-k-2016-File008.xlsx-TableS14-Unnamed_5
Caption: SUPPLEMENTARY DATA
Genes (148): ALYREF, ANKRD40, APOC1, APOE, APOM, ARL4D, ARSG, ATAD5, ATXN2L, BCL10, BMP1, CACNB2, CALM3, CCBE1, CCDC102B, CCNB2, CDH8, CELF6, CENPN, CERS2, CERS6, CHFR, CHKA, CLCN7, CLSPN, CNBP, CNST, COG1, COMMD1, CSNK1G2, DARS2, DDAH1, DES, DHRS4, DNAH10, DPH1, DTX2, ECE1, ECI1, EHBP1, EIF3J, EMC10, EMSY, EXO5, FAM111B, FBLN7, FBXO5, FBXW9, FGF1, FLG, FOXD1, FSBP, GALNT1, GNPNAT1, GPANK1, HCCS, HEXD, HHIP, HMGCS1, IER3, IL15RA, KCNMA1, KDM3B, KIAA1755, KIF22, KIRREL3, KNTC1, KSR1, LAMA5, LENG8, MARCHF1, MEF2D, METAP1, METTL9, MICAL2, MRPS28, MYDGF, MYL11, NAV2, NDRG4, NOD1, NOSTRIN, NQO1, NTM, OSBPL2, PA2G4, PAX8, PGLS, PITRM1, PLEKHA3, PLEKHM3, PMM2, PPP1R16A, PRC1, PRRX1, PSD4, PTPRE, PYCR1, RASSF4, RCC1, RCCD1, REL, RGL4, RNF139, RRM2, RRM2B, RSKR, SAP30, SARM1, SCCPDH, SETDB1, SGO1, SH3GL1, SHF, SLC27A1, SLC29A1, SLC7A2, SLC9D1, SND1, SNRK, SNX19, SPAG5, SPDYE1, SWT1, SYNM, TATDN2, TCIRG1, TFB1M, TM7SF3, TMEM108, TMEM167B, TRIM52, TRRAP, TSLIG2, TTN, TTYH1, TUBA1B, TUBA1C, U2AF1L4, UBE2D3, VEGFC, WARS2, WDR62, WIPI1, ZNF404, ZNF461, ZNF724, ZNRF1

Column: supp_gkw739_nar-00586-met-k-2016-File008.xlsx-TableS14-Unnamed_6
Caption: SUPPLEMENTARY DATA
Genes (148): ALYREF, ANKRD40, APOC1, APOE, APOM, ARHGAP11B, ARL4D, ARSG, ATAD5, ATXN2L, BCL10, BMP1, CACNB2, CALM3, CCBE1, CCDC102B, CCNB2, CDH8, CELF6, CENPN, CERS2, CERS6, CHFR, CHKA, CLCN7, CLSPN, CNBP, CNST, COG1, COMMD1, CSNK1G2, DARS2, DDAH1, DES, DHRS4, DNAH10, DPH1, DTX2, ECE1, ECI1, EHBP1, EIF3J, EMC10, EMSY, EXO5, FAM111B, FBLN7, FBXO5, FBXW9, FGF1, FLG, FOXD1, FSBP, GALNT1, GNPNAT1, GPANK1, HCCS, HEXD, HHIP, HMGCS1, IER3, IL15RA, KCNMA1, KDM3B, KIAA1755, KIF22, KIRREL3, KNTC1, KSR1, LAMA5, LENG8, MEF2D, METAP1, METTL9, MICAL2, MRPS28, MYDGF, MYL11, NAV2, NDRG4, NOD1, NOSTRIN, NQO1, NTM, OSBPL2, PA2G4, PAX8, PGLS, PITRM1, PLEKHA3, PLEKHM3, PMM2, PPP1R16A, PRC1, PRRX1, PSD4, PTPRE, PYCR1, RASSF4, RCC1, RCCD1, REL, RGL4, RNF139, RRM2, RRM2B, RSKR, SAP30, SARM1, SCCPDH, SETDB1, SGO1, SH3GL1, SHF, SLC27A1, SLC29A1, SLC7A2, SLC9D1, SND1, SNRK, SNX19, SPAG5, SPDYE1, SWT1, SYNM, TATDN2, TCIRG1, TFB1M, TM7SF3, TMEM108, TMEM167B, TRIM52, TRRAP, TSLIG2, TTN, TTYH1, TUBA1B, TUBA1C, U2AF1L4, UBE2D3, VEGFC, WARS2, WDR62, WIPI1, ZNF404, ZNF461, ZNF724, ZNRF1

Column: supp_gkw739_nar-00586-met-k-2016-File008.xlsx-TableS15-Unnamed_5
Caption: SUPPLEMENTARY DATA
Genes (351): A1BG, ABCA7, ABCC3, ACTA2, ADH5, ADIRF, AFAP1L1, AGO1, AGO3, AKT1, ALG8, ALYREF, ANAPC11, ANKRD40, ANXA2R, AP2B1, ARHGAP24, ARHGDIA, ARIH1, ARMC5, ASF1B, ATG101, ATL3, ATMIN, ATP11B, ATP2B1, ATP5MG, ATP8B1, ATXN7L3B, B4GAT1, BACH1, BAIAP2, BCAR3, BICD1, BLID, BOLA2, BRF2, BRICD5, C12orf57, C17orf75, CABLES1, CACNB2, CALM3, CALR, CAMK2G, CAPN3, CCDC127, CCDC57, CDC123, CDH13, CDK2AP1, CEACAM19, CEBPZ, CEBPZOS, CELF6, CEP295NL, CERS2, CERS6, CFAP410, CHAF1A, CHD2, CHD4, CHFR, CHMP1B, CHMP2A, CHMP6, CIBAR1, CKLF, CKLF-CMTM1, CLCN7, CLUL1, CNN2, COA6, COG7, COLQ, CORO7, COX14, CYB561, CYB5R3, DARS2, DDAH1, DDIT4, DEMA1, DFFA, DHRS4, DHRS4L2, DHX38, DNAAF2, DNAH10, DNM1L, DOK7, DUSP5, E4F1, EAPP, EDIL3, EHBP1, EHD4, EHMT1, EIF2AK3, EIF6, ELOA, EMC10, EPN2, ERO1A, FAM162A, FAM177A1, FBXO46, FKBP1A, FKBP2, FKBP4, FLVCR1, FOXD1, FOXN3, FSBP, FTO, GADD45GIP1, GALK2, GAREM1, GARIN1A, GBA2, GLCE, GLIS3, GLRX2, GMDS, GNPNAT1, GOLGA8N, GPRASP1, GPRASP3, GRK4, GTF2I, HAPSTR1, HAS2, HAUS2, HIF1A, HIGD1A, HNRNPC, HOXA6, HSD17B12, HYCC2, IGF2, IL15RA, IL18BP, IL6ST, ILF3, ILK, ISY1, ITFG2, ITPRIPL2, KANSL1L, KCNAB1, KDM5A, KNTC1, KSR1, LAMA5, LAMTOR5, LASP1, LIMD1, LOXL1, LRP11, LRP8, LRRC37B, MAP3K2, MAP4K3, MAPKBP1, MAPRE1, MAST3, MBNL1, MBTD1, MCU, MDM2, MED21, MED25, METAP1, MICAL2, MICAL3, MIF, MRPL4, MSC, MSRB3, MTRFR, MVB12A, MYCBP2, MYL11, MYNN, MYO7B, NAA15, NARS2, NBPF10, NDE1, NDUFB6, NDUFV2, NOD1, NQO1, NR4A1, NRF1, NUDT3, OGFOD2, OTUD6B, OXR1, PA2G4, PAQR5, PARVB, PAXIP1, PCBP1, PFKL, PHACTR1, PHB1, PHC2, PHKA2, PIK3R2, PITHD1, PLA2G4B, PLCB3, PLK1, PNKP, PNPO, POFUT2, POLR2G, PPFIBP1, PPP6R1, PRMT5, PRSS23, PTGES2, PTPN14, PTPRG, PVR, RAB2A, RAB30, RAB33B, RAB8A, RASSF4, RBM3, RBM4, RBM4B, RECQL4, RFX5, RGP1, RIPK2, RNASEK, RNF214, RO60, RPA3, RPE, RPL36AL, RPL41, RPS2, RPS6, RRAGC, RRP8, SBF2, SCAMP1, SEC24B, SELENOO, SHF, SIVA1, SLC16A1, SLC16A3, SLC35D4, SLC35E1, SLC35G2, SLC38A1, SLC7A2, SLC9D1, SLX1B, SMYD2, SNAP29, SNAPC1, SNX19, SOD1, SRD5A3, SRGAP1, SRPK2, SSRP1, STAMBPL1, STARD7, STYX, SWT1, TACC3, TAF10, TAF15, TAF6L, TEFM, THADA, THAP7, TM7SF3, TMED2, TMEM127, TMEM144, TMEM263, TMEM87A, TOP1, TPP1, TPT1, TRAF3IP2, TRPA1, TTC39C, TTN, TUBA1B, TUBA1C, TUBGCP6, TXLNA, UBA3, UBE2M, UBE4A, USP16, USP22, USP3, USP31, USP34, USP6, UTP6, VEGFC, VIM, VMA12, VPS35, VPS37B, VPS37C, WDFY3, WDR13, WRAP53, WWOX, XKR6, XRRA1, YTHDF3, YY1, ZBED5, ZC3H10, ZC3HC1, ZEB2, ZFHX3, ZFP36L2, ZKSCAN8, ZNF143, ZNF207, ZNF235, ZNF32, ZNF433, ZNF436, ZNF461, ZNF471, ZNF544, ZNF562, ZNF593, ZNF706, ZNF770, ZNF778, ZNF8, ZNF823, ZNF880, ZSCAN2, ZYX

Column: supp_gkw739_nar-00586-met-k-2016-File008.xlsx-TableS15-Unnamed_6
Caption: SUPPLEMENTARY DATA
Genes (352): A1BG, ABCA7, ABCC3, ACTA2, ADH5, ADIRF, AFAP1L1, AGO1, AGO3, AKT1, ALG8, ALYREF, ANAPC11, ANKRD40, ANXA2R, AP2B1, ARHGAP24, ARHGDIA, ARIH1, ARMC5, ASF1B, ATG101, ATL3, ATMIN, ATP11B, ATP2B1, ATP5MG, ATP8B1, ATXN7L3B, B4GAT1, BACH1, BAIAP2, BCAR3, BICD1, BLID, BOLA2, BRF2, BRICD5, C12orf57, C17orf75, CABLES1, CACNB2, CALM3, CALR, CAMK2G, CAPN3, CCDC127, CCDC57, CDC123, CDH13, CDK2AP1, CEACAM19, CEBPZ, CEBPZOS, CELF6, CEP295NL, CERS2, CERS6, CFAP410, CHAF1A, CHD2, CHD4, CHFR, CHMP1B, CHMP2A, CHMP6, CIBAR1, CKLF, CKLF-CMTM1, CLCN7, CLUL1, CNN2, COA6, COG7, COLQ, CORO7, COX14, CYB561, CYB5R3, DARS2, DDAH1, DDIT4, DEMA1, DFFA, DHRS4, DHRS4L2, DHX38, DNAAF2, DNAH10, DNM1L, DOK7, DUSP5, E4F1, EAPP, EDIL3, EHBP1, EHD4, EHMT1, EIF2AK3, EIF6, ELOA, EMC10, EPN2, ERO1A, FAM162A, FAM177A1, FBXO46, FKBP1A, FKBP2, FKBP4, FLVCR1, FOXD1, FOXN3, FSBP, FTO, GADD45GIP1, GALK2, GAREM1, GARIN1A, GBA2, GLCE, GLIS3, GLRX2, GMDS, GNPNAT1, GOLGA8N, GPRASP1, GPRASP3, GRK4, GTF2I, HAPSTR1, HAS2, HAUS2, HIF1A, HIGD1A, HNRNPC, HOXA6, HSD17B12, HYCC2, IGF2, IL15RA, IL18BP, IL6ST, ILF3, ILK, ISY1, ITFG2, ITPRIPL2, KANSL1L, KCNAB1, KDM5A, KNTC1, KSR1, LAMA5, LAMTOR5, LASP1, LCOR, LIMD1, LOXL1, LRP11, LRP8, LRRC37B, MAP3K2, MAP4K3, MAPKBP1, MAPRE1, MAST3, MBNL1, MBTD1, MCU, MDM2, MED21, MED25, METAP1, MICAL2, MICAL3, MIF, MRPL4, MSC, MSRB3, MTRFR, MVB12A, MYCBP2, MYL11, MYNN, MYO7B, NAA15, NARS2, NBPF10, NDE1, NDUFB6, NDUFV2, NOD1, NQO1, NR4A1, NRF1, NUDT3, OGFOD2, OTUD6B, OXR1, PA2G4, PAQR5, PARVB, PAXIP1, PCBP1, PFKL, PHACTR1, PHB1, PHC2, PHKA2, PIK3R2, PITHD1, PLA2G4B, PLCB3, PLK1, PNKP, PNPO, POFUT2, POLR2G, PPFIBP1, PPP6R1, PRMT5, PRSS23, PTGES2, PTPN14, PTPRG, PVR, RAB2A, RAB30, RAB33B, RAB8A, RASSF4, RBM3, RBM4, RBM4B, RECQL4, RFX5, RGP1, RIPK2, RNASEK, RNF214, RO60, RPA3, RPE, RPL36AL, RPL41, RPS2, RPS6, RRAGC, RRP8, SBF2, SCAMP1, SEC24B, SELENOO, SHF, SIVA1, SLC16A1, SLC16A3, SLC35D4, SLC35E1, SLC35G2, SLC38A1, SLC7A2, SLC9D1, SLX1B, SMYD2, SNAP29, SNAPC1, SNX19, SOD1, SRD5A3, SRGAP1, SRPK2, SSRP1, STAMBPL1, STARD7, STYX, SWT1, TACC3, TAF10, TAF15, TAF6L, TEFM, THADA, THAP7, TM7SF3, TMED2, TMEM127, TMEM144, TMEM263, TMEM87A, TOP1, TPP1, TPT1, TRAF3IP2, TRPA1, TTC39C, TTN, TUBA1B, TUBA1C, TUBGCP6, TXLNA, UBA3, UBE2M, UBE4A, USP16, USP22, USP3, USP31, USP34, USP6, UTP6, VEGFC, VIM, VMA12, VPS35, VPS37B, VPS37C, WDFY3, WDR13, WRAP53, WWOX, XKR6, XRRA1, YTHDF3, YY1, ZBED5, ZC3H10, ZC3HC1, ZEB2, ZFHX3, ZFP36L2, ZKSCAN8, ZNF143, ZNF207, ZNF235, ZNF32, ZNF433, ZNF436, ZNF461, ZNF471, ZNF544, ZNF562, ZNF593, ZNF706, ZNF770, ZNF778, ZNF8, ZNF823, ZNF880, ZSCAN2, ZYX
